Paper: PMC8917736
Gene lists read by software from the paper's tables and supplementary files (Rummagene). Names were converted to human gene symbols, whatever the organism studied; row order is not kept.

Column: 13018_2022_3059_MOESM2_ESM.xlsx-up-regulated_circRNAs-Unnamed_30
Caption: more intuitively in volcano plots (Fig. 1C, D). We found that 109 circRNAs and 1**2**  Additional file 2. Differential expressed circRNAs and mRNAs in OS tissues
Genes (77): ACVR2A AFF2 AFTPH ARID1A ARL8B BRWD1 CARD6 CCDC7 CDKAL1 CHIC1 CLK1 CLNS1A CNOT1 COL5A1 COX5A CRPPA CUL1 DCUN1D4 DNAJC3 EPHB4 ERC1 FAM120A FBXO7 FGD6 FN1 FTO GDI2 GSE1 HERC1 HOMER1 KIDINS220 KLHL24 KRABD5 MINAR1 MNAT1 NEIL3 NFATC3 OGA PAIP2 PRIMPOL PRRG1 PRTFDC1 PRUNE2 PSMB1 PTK2 PTPRM RANBP9 RARS1 RLF RNF10 RPAP2 SAMD4A SCLT1 SEC31A SELENOI SEMA3C SENP6 SGCD SLAIN2 SLTM SNRK SPATA7 SPPL3 STIL TEX9 TGFB1 TMEM165 TMEM50A TNPO3 TTLL11 UBE2Q2 UBQLN1 ZBTB20 ZCCHC2 ZNF532 ZNF587 ZNF638

Column: 13018_2022_3059_MOESM2_ESM.xlsx-down-regulated_circRNAs-Unnamed_30
Caption: more intuitively in volcano plots (Fig. 1C, D). We found that 109 circRNAs and 1**2**  Additional file 2. Differential expressed circRNAs and mRNAs in OS tissues
Genes (19): ASAP1 CNIH3 DPY19L2 ETFA FAT3 FOXJ3 FOXO3 GCN1 HAS2 KAT6A MAML2 NSD2 PSD3 SLC39A8 SOBP ST7L STK3 TULP4 UTRN

Column: 13018_2022_3059_MOESM2_ESM.xlsx-up-regulated_mRNAs-Unnamed_23
Caption: more intuitively in volcano plots (Fig. 1C, D). We found that 109 circRNAs and 1**2**  Additional file 2. Differential expressed circRNAs and mRNAs in OS tissues
Genes (654): ABCB5 ABCG5 ABI1 ACHE ACOX2 ADAM29 ADAM7 ADAMTS2 ADAMTS7 ADCY4 ADGRB2 ADGRE2 ADH1A ADH4 ADTRP AGBL3 AGPAT5 AIFM1 ALKAL2 ALPK1 AMBP ANGEL1 ANK2 ANKHD1-EIF4EBP3 ANKRD30B ANKRD36 ANKRD36C ANKRD45 ANKRD54 ANKRD55 ANO4 ANO5 AP3B2 APC ARHGAP6 ARID3A ARL13B ARL5B ARMC10 ARMC3 ASIC5 ASIP ASPA ASPHD2 ATP5F1E ATP6V1B1 ATXN3L B3GALT4 BAALC BAG2 BBS1 BCL7C BEST2 BHLHA15 BHLHE40 BHMT BID BIK BMPER BMPR2 BOLL BPI BRCA2 BRIP1 BRPF3 BTBD8 BTN1A1 BYSL C11orf16 C16orf90 C17orf107 C1QL3 C1orf52 C3AR1 C4orf51 CA7 CABLES1 CACNB2 CADPS2 CAMK1D CATSPER1 CAV2 CBLL2 CCDC102B CCDC110 CCDC179 CCDC54 CCDC74B CCL28 CCL3L1 CCN6 CCNY CD200R1 CD200R1L CD27 CD274 CD37 CD68 CDC42EP5 CDC42SE1 CDC50B CDCA7L CDH12 CDH19 CDH6 CDH8 CDK13 CEACAM19 CELA2B CELF4 CEP290 CFAP20DC CFAP276 CFAP90 CFTR CHAC2 CHDH CIMIP6 CKLF CKS1B CLCN2 CLDN22 CLDN24 CLEC9A CLUL1 CMTM3 CNGB1 CNKSR2 CNNM1 CNPY3 CNTN6 COA1 COL8A2 COMP COPS8 CPEB2 CPM CPNE4 CRACR2B CRIPT CSMD1 CSMD3 CSNK1A1L CSTF3 CTBS CYBRD1 CYP2A6 CYP4A11 CYP4A22 CYP4X1 CYSTM1 DBF4 DCAF12L2 DCHS2 DCLRE1C DCST2 DDB2 DDI1 DDX53 DGAT1 DKK2 DLGAP1 DMAC2L DNAH10 DNASE1L2 DNLZ DOK6 DOLK DRAM2 DRD1 DSEL DTHD1 DTYMK DUOXA2 DUSP28 DYNLT2 EDIL3 EIF2AK3 ELMO1 EPB41L5 EPHA5 EPN3 EPYC ERC1 ERI2 ERMAP EVA1C EVI5 FABP9 FAM50B FAM8A1 FAM90A26 FBXO25 FBXW10 FDXR FER FERD3L FEZF1 FGF12 FGF13 FGF22 FGF7 FGFR1OP2 FIP1L1 FOXE1 FOXQ1 FPR3 FRMPD1 FSHR FSIP2 FST FTHL17 GABRA3 GALNTL6 GAN GARNL3 GASK1B GC GCC2 GCM2 GLIS3 GLRA1 GMPPA GNG2 GNRH2 GPR162 GPR88 GRHL2 GRHL3 GRID2IP GRIN2B GSTA4 GTF2A1L GUCY1A1 GUCY2D GULP1 GXYLT1 HABP4 HDAC9 HEATR9 HEMK1 HEPACAM2 HES4 HHIP HMG20A HOXA3 HSBP1L1 HSD11B2 HSD17B11 HYDIN ICE2 IFI35 IFIT3 IFRD1 IGBP1 IGF1 IGFL2 IGFL3 IGSF1 IGSF10 IL17D IL1RAPL2 IL23A IMMP1L INPP5F INTU ISOC1 ITGB8 KBTBD4 KCNC1 KCNG2 KCNH8 KCNMB2 KCNMB3 KCNV1 KCNV2 KHK KIAA0408 KIF12 KIF26B KITLG KLF6 KLHL1 KLHL14 KREMEN2 KRT23 KRT40 KRTAP5-1 KRTAP5-2 LACC1 LDAF1 LDB2 LGI4 LGR5 LHCGR LHFPL2 LMO3 LNPEP LRRC1 LRRC10 LRRC14 LRRC17 LRRK2 LYRM1 MACC1 MAGEC1 MAGEE2 MAGI2 MAP4K5 MAPK10 MAPK4 MAPK8IP1 MASP1 MAST2 MDGA2 MEIS3 MEP1B MIEF1 MINDY2 MINDY3 MNS1 MOSPD1 MPP1 MPP7 MRGPRX3 MRGPRX4 MRPS27 MSANTD2 MTMR1 MTNAP1 MTNR1B MTREX MTRF1 MYCBP MYH4 MYH8 NAA11 NAGK NAPEPLD NDST3 NEDD1 NEGR1 NEK5 NEK8 NELL1 NIPAL1 NOD2 NPR3 NRDE2 NRG1 NTAN1 NUDT8 NUP50 OMG OPHN1 OPLAH OPN5 OR10A5 OR2A1 OR2C3 OR52B6 OR52D1 OR52E4 OR52I1 OR52N4 OR56A3 OR56B1 OR56B4 OR5K1 OR8B2 OR8B3 OR8B4 OR8B8 OR8D1 OR8D2 OR8K3 PAH PANK1 PARD3B PARN PCBD1 PCDHA2 PCDHA3 PCDHA4 PCSK5 PCTP PCYOX1L PCYT2 PDE6D PDE8B PDGFC PGPEP1L PGRMC2 PHF5A PI15 PIEZO2 PKIA PKP2 PLA2G10 PLA2G12B PLA2G6 PLCB1 PLCH2 PLEKHG1 PLLP PLPP6 PLPPR3 PLPPR4 PMP2 PNPLA4 POC1B POLR1B POLR2F POSTN POTEC POU3F1 POU6F2 PPAT PPFIA3 PPHLN1 PPP1R10 PRB1 PRB3 PRB4 PRICKLE1 PROCR PRSS48 PSG1 PSG2 PSG5 PSMD1 PTAFR PTCHD4 PTGDR PTGER2 PTGER3 PTH PTPRD QNG1 RAB22A RAB23 RAB40A RABL2B RANBP6 RAP2C RB1 RBFOX1 RBIS RCAN2 RCHY1 RD3L RDH14 REEP1 REEP5 REST RFX6 RGS1 RGS18 RGS21 RGS7BP RHBDD1 RHBDL2 RHCE RIPK2 RLIG1 RNF10 RNF212B RNF215 RORB RPE RPF1 RPL5 RPS6KA5 RSPH14 RSPO3 RTP4 RUNDC3B S100G SANBR SASS6 SATB1 SBF2 SCN2B SCT SDR42E2 SEC24D SELENOM SEPTIN5 SERPINI1 SFTPB SGIP1 SGMS1 SHISAL1 SHROOM3 SHTN1 SIRT3 SIRT4 SIRT5 SKAP1 SLC13A5 SLC14A2 SLC16A14 SLC17A8 SLC1A1 SLC23A2 SLC24A3 SLC25A15 SLC30A5 SLC35F2 SLC35G2 SLC38A9 SLC4A5 SLC5A1 SLC5A4 SLC6A14 SLC6A9 SLC7A4 SLCO1A2 SLFN14 SLITRK5 SLITRK6 SMARCA2 SMIM3 SNAI3 SNX10 SOS2 SP140L SP8 SPAG16 SPANXA2 SPANXD SPANXN1 SPATA6L SPATA7 SPATC1 SPINK9 SPMIP4 SRD5A3 SSC5D STEAP2 STEEP1 STKLD1 STMP1 STX19 SUGCT SUMF1 SUPT3H SUV39H1 TAB3 TACR2 TACR3 TAF9 TAS1R1 TBC1D3F TCHH TDG TDO2 TEKT4 TFB1M TFPT TFR2 THAP11 THRSP THSD1 THUMPD1 TIGIT TLCD4 TMC3 TMEM100 TMEM167B TMEM168 TMEM176A TMEM213 TMEM255A TMEM92 TMLHE TMPRSS11A TMTC3 TNFSF4 TOM1 TOPORS TP53TG3C TP53TG3D TRAPPC3L TRIM36 TRIM6 TRIM61 TRPC4 TRPM8 TSBP1 TSGA13 TSPAN8 TXNDC11 TYW2 UCKL1 USP17L22 UTS2 VAX1 VCAM1 VCX VGLL3 VLDLR VMA22 VPS50 VWA3B VWC2L WBP2NL WDR3 WDSUB1 WNT3 WRAP53 WSB2 WWOX XKR8 YIPF6 ZBED5 ZC2HC1A ZC3H12A ZCCHC14 ZDHHC14 ZDHHC15 ZDHHC17 ZDHHC7 ZFP69 ZFPM2 ZKSCAN3 ZKSCAN5 ZKSCAN7 ZMAT3 ZNF101 ZNF133 ZNF225 ZNF30 ZNF33A ZNF354B ZNF366 ZNF37A ZNF410 ZNF417 ZNF429 ZNF45 ZNF451 ZNF474 ZNF487 ZNF490 ZNF57 ZNF595 ZNF597 ZNF728 ZNF737 ZNF784 ZNF804A ZNF829 ZSCAN1

Column: 13018_2022_3059_MOESM2_ESM.xlsx-down-regulated_mRNAs-Unnamed_23
Caption: more intuitively in volcano plots (Fig. 1C, D). We found that 109 circRNAs and 1**2**  Additional file 2. Differential expressed circRNAs and mRNAs in OS tissues
Genes (521): AAAS ABRACL ACOXL ACRV1 ACSM6 ACVR1B ADGRF5 ADHFE1 ADM ADRA1D AHNAK AIF1 AKR1C1 ALDH5A1 ALKBH7 ANGPTL8 ANPEP APOA1 APOB APOBR APOE APOLD1 AQP9 ARHGDIG ARHGEF10 ARHGEF7 ARMC8 ASIC3 ASPM ATF6B ATF7 ATM ATOX1 ATP10B ATP10D ATP13A2 ATP1B2 AVPR2 B3GNT5 BACH1 BCAM BCL3 BCR BEND6 BFSP2 BGN BLMH BRD9 C10orf105 C10orf90 C11orf68 C11orf71 C1QA C1QB CACNA1D CACNA1H CADPS CAPS CARD9 CARMIL3 CASP1 CAV1 CAV3 CBR1 CBS CCDC141 CCDC25 CCDC71 CCDC85B CCDC88B CCNF CD14 CD248 CD84 CD8A CDCP1 CDH13 CDKN1C CEP76 CHAF1B CHEK1 CHI3L2 CHKA CHRDL1 CLDN7 CLEC1B CLEC5A CLIP3 CLMP CLN3 CLP1 CLU CNGA1 CNTLN COL6A3 COL7A1 COX11 COX19 CPNE6 CPQ CRELD1 CROCC CROT CSF1 CSNK1D CTSS CXCL12 CXCL17 CYYR1 DACT1 DAPK1 DAPK2 DCUN1D1 DDX49 DERL2 DHX34 DISP2 DRD5 DRG2 DTX3 DYNC2H1 ECHDC2 EID2B ELP5 EMC4 EMP2 ENPP4 ENTPD8 EPS8L1 EPS8L3 ERBIN ERVV-1 ETNK1 EXTL3 EZH1 FAM107A FAM111B FAM216B FANCD2OS FAT3 FBLN2 FBLN7 FBP2 FBXL14 FBXO5 FBXO6 FCGBP FCGR3B FEN1 FLI1 FMO3 FOXK1 FOXO6 FRG2C FRMD5 FSCN1 FTCD FYRD1 FZD1 GADD45G GAS2 GATA1 GBP3 GBP5 GCDH GCLC GDF5 GDNF GFAP GIMAP1 GLYCTK GNG13 GNGT1 GOLGA8Q GON4L GPR132 GPR26 GPR45 GPRIN3 GREM1 GRM4 GSDMD H1-3 H1-5 H2AC11 H2AC13 H2AC19 H2AC8 H2AX H2BC5 H3C15 H3C2 H3C4 H3C7 H4C13 H4C15 H4C4 H4C5 H4C6 HACL1 HAS2 HEPACAM HEPHL1 HES1 HLCS HMBOX1 HMGN1 HNRNPA1L2 HRCT1 HRNR IDO2 IGDCC4 IGF2BP1 IGFBP6 IGLON5 IL17RC IL4I1 ING3 INHBB INHBE INSYN2B INTS5 IRAK2 ISLR ISLR2 ITGAE ITGB2 ITGB6 JAK3 KBTBD3 KCNC3 KCND3 KCNH1 KCNIP1 KCNN1 KCNS3 KIF21B KIF6 KIFC1 KIRREL3 KRT5 KRT8 LBH LEMD3 LGI2 LIMD1 LIPE LRRC8E LRRFIP2 LRSAM1 LYZ M1AP MAGI1 MAMDC4 MAP3K9 MAP6 MCTS1 MDN1 MGME1 MIDN MMEL1 MMP13 MMP3 MMP9 MPEG1 MPRIP MRAP2 MRGPRF MRPL48 MS4A2 MTERF1 MTSS1 MVB12B MX1 MYCT1 MYLK4 MYRF MYSM1 N4BP2 NAGPA NBPF3 NCAM1 NDRG4 NGEF NIPSNAP1 NLRX1 NNMT NOL6 NOL8 NOP10 NTM NTMT1 NTRK3 NUP43 NUTM2B OAS2 ODAD1 OR2B2 OSBPL2 OSBPL8 OSTM1 PAM16 PARPBP PATE1 PATE4 PATL1 PATZ1 PBOV1 PCNT PDCD1 PDCD6IP PDGFRA PDZD4 PELP1 PGA3 PGR PHGR1 PHKG1 PHLDB1 PHOSPHO1 PIGL PIMREG PIN4 PITPNM3 PKNOX2 PLAAT3 PLCB2 PLCXD2 PLD6 PLK2 POLQ POLR2I POU2F1 POU5F1 PPARG PPP1R1B PPP1R3D PPP1R8 PRKAG1 PRMT2 PRMT2IP PROB1 PRSS50 PRSS56 PSMB5 PTCH1 PTPRG PTTG1IP PWP2 RAB11FIP1 RAB11FIP3 RAB15 RAB3B RAB43 RAD18 RAPGEF2 RARRES2 RASD1 RASIP1 RASL10B RBM15 REXO2 RFX7 RHOT2 RILP RIMS1 RIPOR2 RNF121 RNF167 ROBO3 ROBO4 ROM1 RPS4Y1 RTBDN RTP3 S1PR1 SACK1D SAT1 SBK1 SCARF1 SCN8A SDS SEC14L3 SEC23IP SEMA5A SEPTIN4 SERPINB3 SERPING1 SF3B2 SFMBT2 SH3GLB2 SHC2 SIGIRR SKI SLAMF6 SLC16A2 SLC22A25 SLC22A3 SLC24A5 SLC25A33 SLC26A11 SLC27A6 SLC2A5 SLC30A8 SLC38A5 SLC41A1 SLC43A2 SLC45A1 SLC46A1 SLC46A2 SLC4A9 SLFN12L SLFN13 SMCO4 SMOX SNORC SNRK SNX13 SNX20 SPATA46 SPP1 SREBF1 SRPX ST6GAL1 STAC STC1 STK32A STOML1 STRA6 STRIP2 STX18 SUCO SUGP1 SYNGAP1 SYNGR2 SYT11 SYTL3 TAF1A TAF1B TAF1D TAF7L TATDN2 TBC1D1 TBC1D2 TCEA2 TCN1 TDRD7 TENM4 TGM4 TGOLN2 THAP8 THBS3 THEM5 THY1 TJP2 TLR5 TMCC2 TMED6 TMEM134 TMEM158 TMEM163 TMEM196 TMEM216 TMEM223 TMEM232 TMEM51 TNFAIP3 TNFRSF10A TNKS2 TPH1 TRANK1 TRHDE TRMU TRPC6 TRPV6 TSPEAR TSR2 TTC21A TTC33 TTC36 TUFT1 TUSC1 TUSC3 TXNL4B TXNRD2 U2AF1 UBA3 UBA7 UBASH3B UBE3B UCHL1 UQCC1 UQCC5 VBP1 VPS53 VPS9D1 VSIG4 WBP4 WNK4 WNT5A WNT5B XPC YRDC ZMAT5 ZMYM1 ZMYND10 ZMYND19 ZNF114 ZNF12 ZNF16 ZNF20 ZNF202 ZNF281 ZNF407 ZNF445 ZNF566 ZNF571 ZNF740 ZNF860 ZSCAN20 ZWILCH
